Source: Rummagene, which extracts columns of genes from supplementary tables. Genes are given as human symbols even where the study used another organism, and not in the table's order.

Genes (7): ARHGEF1, CS, DLST, HCCS, KLK15, MDH2, OGDH
Column: 13068_2023_2300_MOESM2_ESM.docx-0-Abbreviation
Caption: The DEGs between two distinct groups were analyzed by DESeq**2**  Additional file 2: Table S1 RNA-Seq data for the genes involved in glyoxylate cycle and TCA cycle. Table S2 RNA-Seq data for the genes involved in photosynthesis and CO2 fixation. Table S3 RNA-Seq data for the genes involved in autophagy. Table S4 RNA-Seq data for the genes involved in carotenoid biosynthesis. Table S5 Primers used for expression validation of selected genes by qRT-PCR

Genes (8): ATG10, ATG3, ATG7, BECN1, PIK3C3, PIK3R4, ULK1, WIPI1
Column: 13068_2023_2300_MOESM2_ESM.docx-2-Abbreviation

Paper: PMC10018854
